Paper: PMC10155030
Gene lists read by software from the paper's tables and supplementary files (Rummagene). Names were converted to human gene symbols, whatever the organism studied; row order is not kept.

Column: sj-xlsx-5-bbi-10.1177_11779322231166214.xlsx-GSE22491-Unnamed_6
Caption: sj-xlsx-5-bbi-10.1177_11779322231166214 – Supplemental material for Potential Biomarkers for Parkinson Disease from Functional Enrichment and Bioinformatic Analysis of Global Gene Expression Patterns of Blood and Substantia Nigra Tissues  Click here for additional data file
Genes (19): NRP1, FBF1, SLC4A1, CEACAM8, LTF, ALAS2, AHSP, SLC2A4, FUT9, OLFM4, HBA2, SELENBP1, DEFA3, ANGPT2, SLC6A14, EPB42, CSMD2, SMG6, ZC3H7B

Column: sj-xlsx-5-bbi-10.1177_11779322231166214.xlsx-GSE6613-Unnamed_6
Genes (17): TARP, ABCD2, SDHAF3, PURG, PDE6D, DLG1, KRT20, PRKAG2, PCDH7, HLA-DQB1, GLRA3, ATP8A1, IFI27, RPS4Y1, DDX3Y, EMP1, ZFAND1

Column: sj-xlsx-5-bbi-10.1177_11779322231166214.xlsx-GSE54536-Gene_symbol
Genes (15): CFAP44, GLIPR1L2, MAGI1, TBC1D3B, PPP1R2B, PIK3R6, FOSB, MANEAL, COL5A1, MYO18A, CAPN10, ITIH2, CCN6, CTAG1B, EEF1D

Column: sj-xlsx-5-bbi-10.1177_11779322231166214.xlsx-GSE72267-Gene_symbol
Genes (14): UTY, BTNL8, RPS4Y1, LRRN3, SCN3A, DDX3Y, CORO2B, EIF1AY, SDHD, TCL1A, HLA-DQB1, DSP, KDM5D, BTNL3

Column: sj-xlsx-5-bbi-10.1177_11779322231166214.xlsx-GSE20163-Gene_symbol
Genes (16): SV2C, DDX3Y, SHISAL1, TUBA1B, SLC18A2, FRMD4B, EIF1AY, MYH11, UBB, CPSF1, HSP90AA1, PPIA, NRXN3, KCNJ6, CIRBP, HSP90B1

Column: sj-xlsx-5-bbi-10.1177_11779322231166214.xlsx-GSE20164-Gene_symbol
Genes (18): PPBP, EMC3, RPS4Y1, TRIM58, FLT1, SLC18A2, RET, PCSK1, DDC, SLC6A3, SMAD1, TH, PLPPR3, CYP3A5, PLN, RGS4, MYH11, PTPN12

Column: sj-xlsx-5-bbi-10.1177_11779322231166214.xlsx-GSE7621-Gene_symbol
Genes (17): IGFBP5, SLC10A4, RSPO2, DDC, RPS4Y1, DDX3Y, UNC13C, TH, KLHL1, EBF3, SHOX2, KDM5D, ZSCAN30, SLC18A2, AXIN1, GHSR, RAG2

Column: sj-xlsx-5-bbi-10.1177_11779322231166214.xlsx-GSE20141-Gene_symbol
Genes (18): AGFG1, EIF3M, ZNF836, COPS8, TFEC, DLX6, PRP4K, DPYSL5, ZSCAN20, AGTPBP1, NCAPH2, DDX10, GCM1, LEP, ARHGDIA, SSX1, INTS14, ARHGEF9

Column: sj-xlsx-5-bbi-10.1177_11779322231166214.xlsx-GSE49036-Gene_symbol
Genes (15): CP, PCSK1, SV2C, ADH1B, SLC18A2, S100A12, AGTR1, SLC35D3, CFH, S100A8, GPR26, GLTP, DLK1, FST, PCDH8

Column: sj-xlsx-7-bbi-10.1177_11779322231166214.xlsx-1-SynGO_annotations_matching_DEGs_from_blood_sample; sj-xlsx-7-bbi-10.1177_11779322231166214.xlsx-1-Unnamed_1; sj-xlsx-7-bbi-10.1177_11779322231166214.xlsx-1-Unnamed_2
Caption: sj-xlsx-7-bbi-10.1177_11779322231166214 – Supplemental material for Potential Biomarkers for Parkinson Disease from Functional Enrichment and Bioinformatic Analysis of Global Gene Expression Patterns of Blood and Substantia Nigra Tissues  Click here for additional data file
Genes (43): ATG9A, DLGAP3, TRIO, WNT5A, MTOR, VDAC1, CDH6, CACNA1E, EEF1D, RGS9, ELAVL1, FUBP1, PURA, SYN1, TENM1, RPL6, EPHB1, GRIN1, RPL22, NDRG2, RPL11, CADM3, ATP6V0A1, RTN3, VPS18, PIP5K1C, MAGI1, UBE3A, RPLP0, SLC6A2, DOCK10, APBA2, KIF5A, SRC, CLTB, SYNGR4, DLGAP4, ARFGAP1, VCAN, KIF17, HIP1R, ARPC2, RPS5

Column: sj-xlsx-7-bbi-10.1177_11779322231166214.xlsx-3-SynGO_annotations_matching_DEGs_from_SN_sample; sj-xlsx-7-bbi-10.1177_11779322231166214.xlsx-3-Unnamed_1; sj-xlsx-7-bbi-10.1177_11779322231166214.xlsx-3-Unnamed_2
Genes (99): AXIN1, PHB1, RPL5, CALD1, RAB8B, C1QBP, KCND3, PRKAR2B, SLC8A2, DLG3, TUBB, ATP6V0D1, BEGAIN, STX12, RAB1A, RAB3A, SH3GL3, P2RX7, PCDH8, NETO2, SORCS3, PPFIBP2, RPL35A, KALRN, CDK5R1, UNC13C, ERC2, CDH8, L1CAM, CALB1, CLTB, ACHE, MARCKSL1, DNAJB1, NTN1, CTBP2, SLC10A4, FUBP1, RAB2A, KCNJ6, PPFIA2, GABRB1, SV2C, PPFIA3, DCC, SLC8A1, BDNF, SYT7, EIF4E, MADD, MDGA2, RNF10, RAPH1, NCAM1, TENM4, PSEN2, HTR2A, CASKIN1, CLSTN2, CDH11, OLFM1, ATP6V0A1, TRIM3, GRIA3, EPHB2, TIAM1, ATP6V1B2, BTBD9, FARP1, RPS6, CADPS2, NRXN3, DRD2, SLC18A2, GRIA4, VAMP2, CRIPT, EIF4G2, AP3D1, PRKAR2A, KCNB1, GAP43, CALB2, CACNG8, IQSEC1, NRP1, RAB5A, RIMS3, YWHAZ, STX6, SLC16A7, DVL3, IQSEC3, IGF1R, ATP6V0C, ANKS1B, SCG2, SLC6A3, NSG1

Column: sj-xlsx-8-bbi-10.1177_11779322231166214.xlsx-1-Table_S15_Syngo_annotations_matching_DEGs_from_blood_SN_sample; sj-xlsx-8-bbi-10.1177_11779322231166214.xlsx-1-Unnamed_1; sj-xlsx-8-bbi-10.1177_11779322231166214.xlsx-1-Unnamed_2
Caption: sj-xlsx-8-bbi-10.1177_11779322231166214 – Supplemental material for Potential Biomarkers for Parkinson Disease from Functional Enrichment and Bioinformatic Analysis of Global Gene Expression Patterns of Blood and Substantia Nigra Tissues  Click here for additional data file
Genes (139): SORCS3, GRIN1, CTBP2, DRD2, IGF1R, VDAC1, TENM4, KALRN, BEGAIN, RPL5, RAB5A, RTN3, PPFIBP2, APBA2, CADM3, MTOR, RPS5, MARCKSL1, DLG3, PURA, RPS6, DNAJB1, VAMP2, RPL22, RAPH1, ATP6V0A1, CRIPT, TIAM1, KCNJ6, EIF4G2, PIP5K1C, ELAVL1, ATG9A, NDRG2, CALB2, SLC8A2, TRIM3, SLC6A2, RPL11, RPL35A, CALD1, PPFIA2, SLC6A3, FUBP1, NTN1, RNF10, EPHB2, CDK5R1, SLC8A1, DLGAP4, CACNG8, UNC13C, CDH8, CASKIN1, UBE3A, P2RX7, DOCK10, AXIN1, NETO2, SH3GL3, WNT5A, ARPC2, SLC18A2, SLC10A4, RAB8B, NCAM1, CDH11, TENM1, STX6, CADPS2, SLC16A7, FARP1, GAP43, RIMS3, MADD, PHB1, DCC, RGS9, ACHE, ANKS1B, RPL6, PSEN2, GABRB1, L1CAM, SV2C, EIF4E, IQSEC1, MDGA2, TRIO, ERC2, KCNB1, CLSTN2, ATP6V0C, DLGAP3, ATP6V1B2, NSG1, NRP1, KIF17, DVL3, HIP1R, ARFGAP1, YWHAZ, MAGI1, VCAN, PRKAR2A, SYNGR4, OLFM1, C1QBP, EPHB1, GRIA3, CACNA1E, RAB3A, TUBB, CDH6, CLTB, SCG2, PPFIA3, IQSEC3, AP3D1, EEF1D, SYT7, VPS18, NRXN3, RAB2A, KCND3, ATP6V0D1, STX12, GRIA4, HTR2A, BDNF, PCDH8, CALB1, BTBD9, KIF5A, RPLP0, RAB1A, SRC, PRKAR2B, SYN1
